Paper: PMC7689732
Gene lists read by software from the paper's tables and supplementary files (Rummagene). Names were converted to human gene symbols, whatever the organism studied; row order is not kept.

Column: BDR2-112-1513-s003.docx-3-Candidate_gene
Caption: patients in gestational age, presence or type of congenital anomaly and pregnancy outcome (Table **S1**)  Table S1 Characteristics of the included fetuses and neonates in whom the vertebral pattern could be assessed and the excluded fetuses and neonates in whom the vertebral pattern could not be assessed. Table S2. Gestational age at birth, age at death, presence of congenital abnormalities and cause of death of the included live births. Table S3. The prevalence of cervical ribs and different vertebral patterns in fetuses and neonates with pathogenic chromosomal abnormalities, likely deleterious CNVs and variants of uncertain significance (N = 374). One patient can have multiple CNVs, but is included only once in the most severe category. Table S4. Rare CNVs in the cohort and the dominant disease genes they have overlap with. Table S5. Genes that are involved in the rare CNVs identified in the cohort of deceased fetuses and neonates. Table S6. Gene Ontology term enrichment analysis was performed in three groups of patients: patients with extra cervical ribs and vertebral patterning abnormalities (CNVn = 42, group 1), patients without extra cervical ribs but with other vertebral patterning abnormalities (CNVn = 23, group 2) and patients without cervical ribs nor other vertebral patterning abnormalities (CNVn = 23, group 3). The processes below were found to be overrepresented in group 2 and group 3  Click here for additional data file
Genes (5): FANCA, FANCD2, GLI3, SHOX, TBX1
